Paper: PMC5438613
Gene lists read by software from the paper's tables and supplementary files (Rummagene). Names were converted to human gene symbols, whatever the organism studied; row order is not kept.

Column: oncotarget-08-27854-s003.docx-0-Gene
Caption: the most significantly associated with presence of RAS-RAF or FGFR3 mutations across all cases (**Supplementary Table 3**)
Genes (67): SLC44A5, FAM133A, TMEM156, CTTN, ADM, AJAP1, SLC7A7, SPRED2, PLEK, F2R, COBLL1, SCN3A, MORC1, NCAM1, MAFF, SAMSN1, PTPRG, SPINT2, SPRED1, TLE1, KISS1R, ETV5, GLIS3, DUSP4, EGR1, BIRC3, CHSY3, RELN, ST3GAL6, TLCD4, IFI27, PLEKHA1, ALCAM, ADTRP, CMPK2, SMOC1, LAMP5, CCR10, HEY2, RRAS2, SERPINE2, CCR1, RSAD2, LY9, DHRS9, CD27, RORA, RASGRP1, FAM169A, HOMER1, TIMP1, MAGEA3, IGLL5, KIAA1217, NES, ATP10B, DKK1, AHNAK, DUSP6, ETV1, SYT1, MAGEA6, MOXD1, CXCR4, KLHL14, CD52, CD300A

Column: oncotarget-08-27854-s002.docx-0-Unnamed_0; oncotarget-08-27854-s002.docx-1-Unnamed_0
Caption: gene. A full breakdown of mutation and deletion by subgroup can be found in **Supplementary Table 2**
Genes (177): CPS1, CDKN2C, KMT2A, CSF3R, H2AC11, PAX5, SMARCA4, CCN6, FLCN, BRD4, STAT5B, TET2, NOTCH2, ZMYM3, TSC2, NUP93, CHEK2, CILK1, MTOR, ARAF, IDH2, CBL, CDKN2A, PTPN11, KDM6A, BCOR, BARD1, ARID1A, SMAD4, AMER1, SETBP1, ETS1, FBXO11, SOCS1, PALB2, CDK12, PCLO, PBRM1, PRDM1, CIITA, CHD2, TNFRSF14, HNF1A, TBL1XR1, EED, ATR, H1-3, SF3B1, FANCE, KMT2C, FGFR3, RAD50, CIC, BRCA1, MAP3K14, SMC1A, TP53, NFE2L2, DNMT3A, RUNX1, RNF43, SMO, POT1, SRC, INPP4B, ARID2, H1-4, MAGED1, H2AC17, JAK3, S1PR2, FLT4, LRRK2, XPO1, B2M, PIK3CA, NTRK2, PTPN6, MAP3K6, ZNF703, PPP2R1A, BRCA2, PTPRO, DNM2, TCL1A, STK11, EGFR, SETD2, TRAF5, CDKN2B, CD36, ABL1, CEBPA, LRP1B, ZRSR2, MSH6, NCOR2, NSD1, BRIP1, PIK3R1, RELN, PTEN, SMARCB1, CCND1, TLL2, MLH1, NSD2, EPHA7, SUZ12, SDHC, GNAS, STAG2, BRAF, NF1, BIRC3, CDH1, MYD88, FAF1, MKI67, MAF, PTCH1, EZH2, NRAS, JAK2, MAP3K1, NOD1, ETV6, ALK, BAP1, ERBB2, EPHB1, STAT3, U2AF1, EP300, GRIN2A, DDX3X, AXIN1, KDM5C, MUTYH, RAF1, ASXL1, FBXW7, ATM, ERBB4, TRAF2, CSF1R, TRAF3, CDKN1B, IDH1, ROS1, FLT1, IRF4, CREBBP, GTSE1, RB1, CCT6B, BCORL1, MSH3, CDC50A, PIK3R2, TYK2, CD70, CXCR4, FANCA, WT1, PASK, IGF1R, TAF1, TSC1, SOCS3, KRAS, SRSF2, APC, BCL7A, SGK1, NOTCH1, BRSK1

Column: oncotarget-08-27854.nxml--Gene
Caption: in HRD and t(11;14) MM yet rare in MAF and MMSET (18.5% of D1-HRD (2**3**)  RAS-RAF codon and other key alterations by TC-6 subgroupRAS-RAFKRASG12/13Q61NRASBRAF V600ETP53TRAF3FGFR3RB1CDKN2CDNMT3AATM/ATRTET2BIRC3
Genes (10): FGFR3, RB1, KRAS, BIRC3, TRAF3, CDKN2C, TP53, TET2, DNMT3A, NRAS
